Gene lists read by software from the paper's tables and supplementary files (Rummagene). Names were converted to human gene symbols, whatever the organism studied; row order is not kept.

Genes (23): SCN3A IGLL1 MYO3A SLC24A1 NSG2 KRT23 NEK5 SNAP91 FER1L6 ATRNL1 MYBPC1 POPDC3 AGMO ANKFN1 OR2H1 ZNF385B OPN5 POPDC1 LRFN4 FRS2 XIRP2 TNFAIP6 ITGB6
Column: mmc6.xls-hs_activated_0to3_only-H_sapiens_homolog_Ensembl_gene; mmc6.xls-hs_activated_0to3_only-Gene_Name

Genes (160): CYP11B1 GABRA6 RBBP8NL COMMD9 SH2D2A TPGS1 SIGLEC15 MSLN CDK16 PLCH2 PPP1R3A SLC34A1 PNKD PLD4 SLFN12L SLC39A4 THBS2 RGS9 IGFN1 KRT79 GOLT1A GTF2H3 CLEC3A AQP4 KRT9 A3GALT2 SLC24A1 CC2D1A ECT2L RCBTB1 SFTPC COLEC11 NR1I2 TRIM10 PAX4 SLC11A1 SERPINA12 SH2D5 CD6 TIGIT CAPN8 ALDH3A1 GLYATL2 CDHR3 TRAF1 GABRP OR4S1 F7 SLC5A10 MARCHF2 DSG3 SPG21 CARD9 ENTPD8 CYP4F22 MROH1 SLC6A13 TLDC2 TM4SF20 NINJ2 ENPP7 TLR3 CCN5 DHRS2 OR2H1 SLC26A9 KAT2A LEPR MYOZ1 ATP8B4 RPH3A GIMAP7 C1QTNF9B PAPPA2 EIF4E1B MYL3 SDS SLC2A9 HNRNPCL1 ST3GAL1 NR1I3 CLDN17 TH MARCHF1 OR9A4 CLCNKB C6orf58 ABCA13 KCNA10 CAPN13 ASB2 SYNPR SLC22A2 ZC3H12D OLFM4 PLA2G4D S100A4 SARDH ATP6V0B MATN1 LALBA SFTPB ALOX12B BPIFB3 FABP6 SLC39A12 KISS1 BBLN STARD3 OR2G2 TMEM40 NDUFA1 OR13J1 OR9Q1 MRGPRG SLC4A10 CST7 IYD NKAIN2 ANKRD34C MYBPC2 IL17B CLCNKA RSAD2 ZFYVE1 GSDMA OR52W1 CYP4B1 CES4A KIAA1191 LCN10 HIPK4 SLC5A9 CD7 PGAM4 MYLK3 RAB25 MAML2 AOC1 ADAMTS13 NSG2 VTCN1 WFDC5 BPIFB2 NUS1 PPEF2 SLC28A2 FGF6 C1QTNF9 AGXT2 FGFBP1 C16orf89 MIP MYH7 CXCR2 IL12B TNR PIGR DHRS7C PRSS1
Column: mmc7.xls-hs_poised_0to3_only20231126-H_sapiens_homolog_Ensembl_gene; mmc7.xls-hs_poised_0to3_only20231126-Gene_Name

Genes (40): ZG16 CD86 PLCG2 LCN9 IGFN1 SYNPR LRFN4 PLA2G4D SERPINB12 KCNS1 SDS SERPINB2 HIPK4 KRT76 OR4F15 OR6K6 OR5M10 IL7R OR8A1 SCN3A GPR151 TMPRSS11A SLC22A6 FGFBP1 ITGA4 COMMD9 KLHL38 TAS2R3 MAMDC2 CNGB3 MS4A3 SLC11A1 PAPPA2 F2RL3 PGLYRP3 SERPINB7 TMPRSS11E CUBN CDK16 SLC26A9
Column: mmc8.xls-primate_specific_subset_hs20231-H_sapiens_homolog_Ensembl_gene; mmc8.xls-primate_specific_subset_hs20231-Gene_Name

Paper: PMC10809009
